Paper: PMC8957869
Gene lists read by software from the paper's tables and supplementary files (Rummagene). Names were converted to human gene symbols, whatever the organism studied; row order is not kept.

Column: DataSheet_1.docx-0-Short_name
Caption: inflammation panel of multiplex Proximity Extension Assay (PEA) according to the manufacturer’s instructions (www.olink.com, **Table S1**)  Click here for additional data file
Genes (65): CCL4, IL17A, IL5, IL13, FGF5, IL20RA, NRTN, CD244, IL1B, TNF, CDCP1, STAMBP, CCL28, IL10, BDNF, SLAMF1, TNFRSF9, DNER, HGF, AXIN1, CXCL6, CD274, CCL25, OSM, FLT3LG, ADA, CST5, IL12B, CXCL1, CXCL10, IL10RB, IL7, ARTN, CCL23, FGF23, CD6, CCL19, TSLP, MMP10, MMP1, IL10RA, FGF19, SIRT2, CX3CL1, IL2, CCL11, CCL20, NGF, TNFSF14, CXCL9, CXCL11, CD40, IL18, LIF, IL4, GDNF, CXCL5, FGF21, IL17C, IL22RA1, CD5, CASP8, IL6, IL2RB, LIFR
